Source: Rummagene, which extracts columns of genes from supplementary tables. Genes are given as human symbols even where the study used another organism, and not in the table's order.

Genes (2118): PYCR2, TMEM156, H2BC15, ADI1, ZNF793, SLX9, ARL4C, PLD4, RRAGC, LAT2, YPEL5, CHAF1A, DSN1, CAMK2D, KLF4, MRPS21, B3GNT2, CHEK1, QSOX2, PKD2, NDUFA6, CCNA2, FAM53B, EBPL, CNIH1, SEPTIN1, FAF1, COL3A1, POLM, CCT8, ZNF431, BACH1, HMGB3, PABPN1, H2AC20, MAGOHB, NHP2, TUBB6, UQCRC2, SFT2D2, NOP56, LRRC57, CD53, TMEM170A, MANF, CEP97, APBB2, CNOT6L, CD82, ETFB, PRMT2, PLK4, NCAPG, ATAD2, MYO1C, VAMP8, LMO2, ITGB3BP, PTOV1, PARP15, CORO1B, NCAPH, ZNF92, RPS15, SLC12A6, ANKRD17, SPTA1, HSPA9, RFC5, STMN3, SSR3, SNRNP40, SMC3, PCDH9, NCAPD2, MAGED1, AFF3, EIPR1, SUB1, PHIP, BPTF, UBB, LFNG, EGR1, FIP1L1, AMN, NIPSNAP2, ORAI2, IRX1, LAMTOR5, DONSON, LGALS9, IFITM3, TSC22D4, HIPK1, TAGAP, NTAN1, HSPD1, PCGF5, SLC22A16, CXXC5, TCEAL9, KDM4B, CDV3, MRPL42, CAT, KHDC4, ABCA1, FXR1, FIGNL1, CCNE2, RTF1, WDR76, SOX4, EPM2AIP1, KLC1, GRN, RPA2, STAT3, CECR2, PNRC1, A1BG, CKLF, BRD10, MRPS34, NR2F6, CDCA3, RNASET2, NAP1L1, TIAM1, ZNF91, SNRPE, EML4, EMP3, IRF8, RIPOR2, BUB3, CHD1, RIMKLB, CYTIP, REV3L, CD24, ZHX2, ENSA, TAPBP, SDHA, HYI, GIMAP2, ACTB, RBIS, ETS2, LRRFIP1, CERS2, CDKN1A, HMMR, HLA-DMB, PPP2R3B, TRAM1, CREB1, MFN1, PSME1, GNA13, ANKRD36C, C1QBP, CENPH, UQCC2, TRIM28, LY6E, JUN, VASP, RALBP1, HNRNPA1L3, FAM111B, GGH, DLGAP5, UNC119, SCARB1, ZC3HAV1, TCL1B, TSPO, VLDLR, PPP1R11, ATP5MG, FANCB, CRIP1, DDT, IFNGR2, SIT1, CYSTM1, SLC9A7, NPPC, CAPRIN1, JOSD1, TIGAR, ARLN, HERC5, RALGPS2, PNISR, MAP2K3, XPO1, FANCA, PLEKHG1, TMEM245, UCP2, KPNA4, SNRNP70, CTDSPL2, GGA2, SGO2, ELP5, MRPS6, ZNF106, RBBP8, PPIL4, PRKD2, ACYP2, N4BP2L2, ERGIC1, KNSTRN, VEZT, MCUR1, TRIR, CCL3, CCDC112, STMN1, RPA3, RACGAP1, THRAP3, NIPSNAP3B, SMC1A, ETFA, ASMTL, PLK1, HMG20B, CHD2, BCL7A, GAB1, STIL, DEPDC1, TUBB3, FMNL1, MRPL18, MPHOSPH10, EIF1, MZB1, MRPS5, KIN, SPN, GSTO1, DEF8, DTYMK, SP140, KLF6, PPP1R15A, HRK, KLF2, PFN1, CREB3L2, STARD3, ESCO2, KMO, SOD2, PIN4, PRC1, ERCC1, C1QTNF4, STK32C, JADE2, CLK4, SERHL2, BCL2L11, BAZ2B, VPREB1, SASH3, RMI2, ZMYM2, FAM111A, CDK2AP1, RASGRP2, NACA, ENG, NUP107, CDK9, SARNP, SHISA5, GNAQ, NOA1, NONO, PRPF38B, VDAC1, EFNB2, LST1, KLHL24, LAPTM5, RUVBL2, SATB1, PCM1, DDX54, LDHB, NAP1L4, IGFBP4, HMGB2, JUNB, TRAF3, DGKZ, DPYSL2, SMG1, LIMD2, RPS6, SSRP1, CMTM8, ATXN7L3B, TUBA4A, GRK2, METAP2, GTF2E2, DYNC2I2, VPS37B, RAD51AP1, SET, HERPUD1, H2AZ2, KDM1B, ELAVL1, PPIB, CCNB1, TAMALIN, LMNB1, DCTN3, CTNNAL1, HVCN1, CARHSP1, FOS, EPN2, PYURF, NDUFA2, TGFBR2, ADH5, GNG10, RNF145, MRPL13, ZC3H12A, ANKRD13D, CD34, SLC27A3, TMBIM1, GPR183, BLM, SNX29, BUB1, EVI2B, UPF3A, PMEPA1, DERL3, DDX5, UBLCP1, RPS17, SIPA1, DCK, UBA2, DNTT, ARAF, LBH, BIRC3, TMEM106C, SIMC1, POLD2, UBE2J1, TES, EIF4A1, SARAF, PCBP2, R3HDM1, AUTS2, ARHGDIA, AGO2, PDCD4, MLXIP, FHIT, ANKRD44, SNRPC, HCST, DAAM1, MYB, IPO9, MT-ND3, FHL1, SAP30, TRIP13, CD52, MSH2, GADD45B, GMFG, GIMAP7, ZCRB1, CERS6, RBMS3, FAIM, DAPP1, TPT1, CTCF, CEBPD, RFWD3, TUBG1, ACSS1, MIS18BP1, SMCO4, HOMER1, HLA-DRB1, ADA, ZEB2, SKA2, PKP4, PRIM1, ZNF704, LENG8, NT5C2, SMS, H4C3, SPIB, RIF1, CFL1, GPALPP1, NFATC4, COLGALT1, TMOD3, SNU13, PILRB, GPSM2, TLE4, FYTTD1, PRPF40A, H3C2, INCENP, EPB41L2, REL, BCL11A, SLC35D1, PPFIBP1, TSPAN3, ZNF714, CNTRL, ANTKMT, CEP78, EIF1B, IRS2, CD44, EGR3, ITM2B, ATP5F1A, YWHAZ, TRIM56, UQCRC1, ZFYVE16, KLHDC3, SOCS2, TNFRSF1A, NOLC1, MCM10, BRIP1, VRK1, ARRB2, MAP4K2, TXNDC12, BTK, TCF3, CDK13, SYK, MDH1, SLC2A3, H3C8, IFT57, CYB561A3, CCAR1, HES6, BCR, TPD52, BRCA2, TOPORS, AKR1B1, LRP10, HSP90AA1, SLC43A3, ADD3, PHF14, EID1, TIA1, SP100, ECI1, ARIH1, ERGIC3, PTPRJ, FCRL5, RIMS3, TNRC6C, CCDC50, GPR18, GPR160, RNASEH2B, IFNAR2, BRD2, CCNF, RCSD1, RFLNB, KHDRBS3, SH3BGRL3, SYNGR1, PPP3CC, KANSL1, UBE2E1, H3C7, STK26, PRKACB, EXOSC8, SMAD1, TP53I11, CAPG, RPP30, DHFR, KIF15, PLAC8, CCDC85B, USP11, AGPAT4, SNX22, FABP5, RNASEK, RAB5IF, GUSB, BBLN, B2M, MPHOSPH9, NDUFS3, ODC1, PIN1, JPT1, TXN, DKC1, SCN3A, HAUS4, PAFAH1B3, TMEM14C, ASXL1, PSMB2, MMP24OS, CDKN3, GCC2, JUP, SAC3D1, COL1A1, CALM1, MICAL3, EIF3M, PGAM1, PPM1K, CNOT7, SEC11C, CD99, HELZ, KMT2E, RHOH, THOC2, KLK1, CAMK1D, NT5C, SOCS1, PAG1, COTL1, LUC7L3, PDCL, SUGP2, ATP6V0C, MSH3, GYPC, IKZF2, ESD, DSCC1, BCL2L1, HNRNPAB, CDK6, CALCOCO1, ZNF451, PIP5K1A, ZNF706, LYRM4, PPP3CA, NR4A1, SIAH2, PTGES3, ALDH5A1, MKLN1, LDHA, DBF4, DDX39A, CNN2, COPE, E2F7, TCP11L2, AKAP12, PRELID1, SNRNP25, MAML3, FBXO5, BLOC1S1, RGS16, PLP2, ATP5IF1, TNFRSF18, CD74, PHGDH, KLF10, NFKB2, DIAPH3, SLA, PDIA3, EIF3F, ZNF428, IKBKB, BIN1, HLA-C, TAF9, OLA1, SWAP70, TXNL4A, CD40, SRRT, SPIN1, SPINT2, TPGS2, TCL1A, SKA1, CSNK1D, DUSP26, ARF6, CCDC88A, ARL3, SPINDOC, ADAM19, RUBCNL, PTPN6, RAB11FIP1, SNAP23, CENPA, HAUS8, LDLRAD4, ADGRA3, PPP1CA, TM9SF3, RPS28, EXOG, SMARCC2, ZNF43, GLRX3, PAFAH2, LAMP5, PRKAR1A, LRR1, RAB3IP, RAD51C, AHDC1, MAD2L1, CSK, TNFRSF17, TRAPPC6A, LIMS1, GPSM3, CD79A, XBP1, TRA2A, PSD3, ARID1B, CCDC69, ACTN4, STAG2, ATP5MC2, GLOD4, CDCA7, GLUL, UBALD2, ANKRD10, SCAMP4, YWHAB, HDAC10, ICAM3, RNH1, CYGB, RPL31, OCIAD2, CDC40, CHML, IGF2BP2, ARMCX3, KLHL14, SCCPDH, DTL, HDGFL3, WDFY2, CD180, OTUD1, CDCA5, CEP57, RBX1, NCAPH2, BEX3, MRPL1, SLC35E3, P4HA2, CDKN2C, ZWINT, VIM, KPNB1, HDAC7, PPP1R14A, PITPNM2, TNFRSF14, PDCD2, UQCR11, HSPA8, PBX3, MZT2B, BRCA1, DEPDC1B, KAT6A, CSNK2B, MLLT10, SLC25A5, PLCG2, LY86, RBBP4, CASP8AP2, CNTLN, EXOSC9, ZNF292, KHSRP, RAD9A, MEX3C, PUM3, TOR1AIP2, ACTG1, PNRC2, SYPL1, ID3, E2F2, CDC20, NFE2L2, ATP5MJ, ERO1B, REXO2, LMNB2, SPCS2, RAD51, NRARP, PCSK7, SNRPA, HBA2, TMX4, RNMT, TRAPPC2, GEMIN7, SNRPG, TTF1, CTSZ, SKI, RAPGEF5, ZMIZ1, MACF1, RPL22L1, SPG7, STK17A, LRIG1, LETMD1, ICAM2, GALNT7, THOC7, SEM1, HHEX, LHPP, HPS4, CCR6, CD22, IBTK, SEMA7A, FCGRT, ABRACL, MDM2, GINS4, HMGA1, TAF1D, TPX2, LPXN, CHST12, ZNHIT1, METTL21A, ATP5F1B, SNX2, EIF4A2, TEX30, FCRL1, RALGAPA1, NFKBIA, FCMR, FEN1, NR4A2, ARPC3, MYADM, RBM4, ZNF22, TUBA1C, RGS19, PRSS57, SYNRG, PRR7, CD37, OIP5, RARA, ATOSA, RANBP1, TGIF1, MAP4K4, VAMP5, ABCG2, CHPT1, MCTP2, MT-ND6, CEP152, UBE2C, SAT1, DYNC1LI2, CD69, ICOSLG, TMBIM4, BMPR2, CD79B, ZKSCAN1, PBXIP1, SRP9, LSM3, CHCHD10, H1-5, ZNF785, PRKCB, EGFL7, NME1, DNAJB1, STK38, DGKD, PPP1CC, RAC2, SPATA33, FBXL5, AEBP1, MYL12A, TNFAIP3, GAMT, SPC25, NIPA2, CAST, YBX1, MTSS1, SDR39U1, KRR1, H1-3, HIVEP3, RRM2, STAT2, BMP3, TNRC6B, S1PR1, ARHGAP24, MRPL37, SEPHS1, LYSMD2, BRI3, BZW1, PHF6, CARD11, REPIN1, HELLS, PPM1G, IDS, MXD3, LETM1, ZDHHC12, UBE2T, BIRC5, ACTL6A, NPC2, H2AZ1, NIPSNAP3A, CDK1, VOPP1, DERA, SLBP, MXD4, USP10, CFAP20, ADIPOR2, YWHAH, HECA, CBLB, RPA1, LSM6, E2F3, MCM3, TROAP, CENPK, CTPS1, EIF3H, ZSCAN18, PNN, FUBP1, UHRF1, PSMB9, ACAA2, EIF5B, HNRNPC, SUMO2, ACYP1, SNRNP48, SYNE2, ABHD17B, LCP1, SMAD3, DDIT4, TOP2B, CYB5R3, TPM4, HDDC2, IL2RG, CDK2, PAICS, FAM3C, SPOP, SPRY2, CPAP, POLR2I, CCL4, CD47, SH3TC1, CHRAC1, TERF1, RMI1, UTRN, HPRT1, CD1C, N4BP3, APLP2, KIDINS220, ARGLU1, NIP7, TIMM10, HCK, EIF2AK4, ECE1, SMCHD1, NEK7, MZT1, DBN1, ANXA11, SC5D, BTF3, DNAJC9, ZFHX3, ZCCHC7, GNB5, IDH2, METRNL, CIT, FADS1, LRRC75A, CKAP5, PRR11, GSTK1, ANKRD28, YY1, ITPR1, RAG2, CD81, LTB, GAPDH, NCAPD3, LYRM1, RRM2B, CIRBP, HCLS1, C1orf21, TOP2A, GLRX5, IARS1, SNRPB, FBXW7, RTKN2, TUBA1B, APOL6, H2AX, FADS3, ZDHHC23, TAF7, SRSF2, PTMA, CSTB, ACAT2, RBM4B, PLEKHA2, CLTA, RPLP1, EMC4, EDEM1, TTK, SKIL, MAN2B1, ARHGAP11A, PRKDC, NDUFB10, MCM5, PLEKHA5, UBC, RHOB, HSPA1A, CYB5B, PPIA, YLPM1, QRSL1, RBM26, FUOM, CYTH1, DAZAP1, CDC25B, TKT, MSH6, HNRNPA2B1, CENPS, SMARCD2, USP14, CDKN2D, POLD1, LAPTM4A, NCF1, IGFBP7, NSD3, MTF2, ST6GAL1, RNF7, TUBB, ZNF791, MFNG, MCM7, FBXO25, ZNF33B, EZH2, TPR, RHOQ, RHBDF2, CRYM, IZUMO4, BANK1, MAD2L2, MYBL2, YBX3, CELF1, MAPK1IP1L, PHF20L1, ACSM3, TACC1, SEC22C, HLX, RNF168, RPL35, MGMT, LEF1, RACK1, MASTL, TMEM243, N4BP2, NAE1, E2F5, HSP90B1, USP9Y, JMJD1C, SIRT1, BAHCC1, WDHD1, MGAT4A, HBP1, ECT2, SEPTIN6, PPIG, BACH2, KIFC1, IFNAR1, KIF4A, ITM2C, SRSF4, GCSAM, NCOA3, HLTF, CDC73, SCOC, DOP1B, HPCAL1, MFSD8, FOXO3, TAGLN2, SRGAP2B, EIF4A3, ARID3A, HTATSF1, ATP6V0A1, PLEKHO1, PIM2, MX1, CHST15, SSH2, HLA-B, AHNAK, CACYBP, SEMA6A, BLK, HLA-F, HLA-DPA1, COX6C, SERINC5, LYST, ANAPC11, PSIP1, ANAPC15, PTTG1, SAPCD2, KIF18A, ARHGDIB, EMB, IQGAP1, DUSP1, HSPH1, FGD2, KIF20A, SERINC1, ATP5PO, ASPM, WASF1, HMGN2, PKN2, SAE1, UBE2B, HSBP1, MEF2C, RGS2, AURKA, TUBB4B, MRPL51, MARCHF9, DNAJB14, SKA3, AIRE, EEA1, ZNF24, CYBC1, CPSF2, UBXN7, HEXD, ABCF1, TLE3, MAP3K1, BTG3, SRSF10, PTPN2, CARD16, GNG5, ERICH1, SMAD7, PSMA1, GOLGA2, DLL3, TOPBP1, POU2AF1, ATP6V0B, UBE2S, MIDN, CIITA, MAT2A, PSMA6, VPS28, H3C4, CREM, PREX1, ANP32E, CD83, LEPROT, POLH, SPC24, CBX1, RASD1, SCARB2, MLH3, HNRNPF, VCL, RHOA, EAF2, LSM4, MID1IP1, HMGN1, SH3KBP1, PHF3, ARHGAP33, PGP, ALYREF, LY9, FCRL2, IER2, UQCRH, CAND1, RBM38, MSL3, LCN6, ITGAE, DDX3X, ZNF280D, SIVA1, H3-3B, SESN3, HAT1, NUB1, JUND, CTBP2, HNRNPD, KIF11, RALY, GPX4, POLR3K, SEPTIN9, TLNRD1, H2BC5, ASF1B, CKAP2, FOSB, HLA-E, CENPC, CCND3, KIF22, CMC2, SIRT7, TMEM183A, C9orf40, CDHR3, MCM8, IKZF3, RPS18, HSPB1, KDM5B, RRM1, SGO1, ANAPC16, PRDX3, DGCR8, MNS1, SH3BP5, PHC2, ARHGAP5, IMPDH1, CALM2, NFKBID, TAPT1, ANKRD12, ATP5MF, CHLSN, H1-0, KIF23, IL21R, PPP1R12A, OGFRL1, GMPS, ANP32A, YIPF4, PFDN4, NSL1, CCDC191, FAM177A1, COX7A2L, DNMT3B, IER5, STRBP, PECAM1, MCM2, LIMS2, DEPP1, LMO4, RAB2A, CENPE, KMT5A, CPNE3, RGCC, RICTOR, RPLP0, PLXND1, TECR, DDX17, NEK2, CSRP2, CAMTA1, RAB8A, ATP6V1G1, TXNIP, ELK3, LILRA2, PRPSAP1, YPEL3, PDLIM1, MARCHF1, KDM1A, RFC1, FOXM1, LYL1, PAQR4, GPBP1, VPS29, EMC8, CENPM, RPS3, CCDC167, USP1, DUSP5, BTG2, NDUFB4, BEST3, YWHAQ, CDCA2, TLE1, C21orf58, ATP2A3, PDE4B, BUB1B, ATP5PF, SMC2, TIFA, ENO1, TP53INP1, RERE, JCHAIN, SLC2A6, SH2B3, HLA-DPB1, STK17B, RELB, HLA-A, APBB1IP, PRDX6, SERPINB6, EEF1B2, TOMM5, MRPS24, TRAF4, SERBP1, MALT1, APOLD1, PDE4DIP, ARHGAP19, ANXA6, COX6B1, CCNDBP1, RPRD1A, IQSEC1, NUSAP1, ZFAND1, HMHB1, ZMAT1, SRSF3, IGF2R, SRSF9, GFOD1, RTN3, P2RX5, MAP3K20, EIF3D, CD27, HLA-DQB1, SNX27, RBM14, RSRP1, TGFBR1, PLIN3, KMT2A, LIG1, PAXIP1, HNRNPM, GSTP1, AAK1, ORC6, NENF, NRIP1, MPST, PAX5, RIC1, PBRM1, HNRNPA3, SNRPN, SPRY1, CFAP73, GNG7, OSTC, RANGRF, CDC25A, BRI3BP, CCR7, INTS10, TRIM38, NUP58, FRG1, KIF20B, TNFRSF1B, CYLD, APPL1, AKIRIN2, C4orf46, RIC8A, FTH1, LYN, BHLHE40, TYW5, TMPO, AIF1, SMIM3, SFXN1, SPAG5, SEC14L1, ACP1, H2AC12, ADAM23, MND1, CD19, ZFP36, FNIP2, ABHD15, CALHM6, POLQ, IRF7, PNPLA7, TCF4, MMS22L, SCML2, IFT25, CD72, DDAH2, DIPK1B, MCM4, TENT5C, SORBS3, DDB2, CMTM7, XIAP, MYH9, NPY, RABL6, CTDSP2, DENND3, AK1, THUMPD1, CAMKK1, H2AJ, ERP29, WASHC4, POMP, HDAC2, GNAI3, NREP, SFT2D1, STX7, EZR, H2AC6, CCDC14, ST6GALNAC4, CKS1B, GAS7, COPS3, RECQL, EP300, PSMA4, HNRNPA1, SMIM14, EIF2AK2, SLC43A2, CHURC1, GMIP, HDAC8, TALDO1, NR6A1, BCL3, SREK1, DDX11, PARD6A, MTHFD2L, TYMS, STAT6, TRIM24, SLFN13, DNA2, KTN1, PDGFA, CDT1, ZBED1, DLL1, NPM1, FLT1, PRIM2, CKAP2L, DYNLT2B, MGA, CIP2A, HADH, PRMT1, IRAG2, SUMO3, RPAIN, NUF2, LMBR1L, MGME1, INO80C, SEC63, HJURP, CHD9, VDR, HSH2D, SNRNP200, NSUN7, VPREB3, PABPC1, AKAP9, HIRIP3, NDUFA5, SLC25A6, TRIM5, KPNA2, CITED2, DCTN1, RBBP7, LBR, ADD1, ARRDC3, ABHD3, MORF4L2, RASSF2, GABPB1, RNF41, STK4, CENPU, TIMELESS, PLCL2, PTPN7, TUT4, ATP2B1, H1-2, ERG, BRAF, SMC5, RBM5, CDCA8, MAP1LC3B, SPDL1, NUDT5, HCFC1, TTC14, HBA1, CCP110, LSM5, FNBP1, PIM1, ANP32B, CDCA7L, EBF1, RAN, H3-3A, PRRC2B, SNAPC1, POC1A, PA2G4, FAM107B, ZNF738, CENPX, GMNN, KIF2C, RANBP2, GPR146, DCLRE1C, CEP192, TNFRSF13C, CENPF, PARP1, GLIPR1, ZMYND19, TFDP1, MRPL57, ATAD5, GLRX, MCMBP, TCF19, COX19, CLMB, BAZ1A, SSBP2, TUBA1A, LIG4, SNRPF, GIMAP4, POU2F1, TSC22D3, PPP4R3A, CDC45, MELK, RAD1, TXNRD1, BZW2, XRCC2, MPC2, MTIF3, ITGB2, TRIM13, ING4, AURKB, PDXK, RAD21, ST3GAL5, FOXP1, SNX3, ALOX5, TRAF3IP2, EPB41, PSMC3, IGFLR1, SELENOK, PCMTD1, TERF2, SAMD1, FBXW11, HNRNPUL1, HMGXB4, IFI30, LRRCC1, BAZ1B, NUCB2, PHACTR1, SNRPD1, COX11, TCF7L2, MFF, PTBP1, WASF2, ZMYND8, ARMH1, KAT6B, SLC25A36, TTC9C, RPL39L, ARPC5L, RBMX, FCER2, TRIM44, ATG3, TMSB4X, CHFR, YWHAE, YME1L1, MZT2A, PHYH, FKBP1A, DDX21, CTSS, WEE1, NUDT1, RAC1, CCDC150, ASRGL1, RNF213, PPP1R2, NUTF2, HP1BP3, EIF2AK3, ARPC2, POLA1, TMSB15A, MAPKAPK2, DAGLB, RAB37, SUZ12, CRBN, MTPN, ITM2A, TMEM259, UBL5, TSPAN14, HDAC5, ANLN, SLC16A3, MYL12B, MFAP1, ARPC1B, HMGB1, ITGA4, IGLL1, RFC2, TSHR, ARL6IP1, CKMT2, PARPBP, RPS2, DNASE1L3, SERTAD1, ATP8A1, ORAI3, ITPRIPL1, MAD1L1, NFATC1, PEBP1, VDAC2, ADA2, ZGRF1, LUC7L2, NARF, NDUFAF3, SYNGR2, ECHS1, PFKL, LSP1, OSBPL10, CDK4, PCNT, ODF2L, BARD1, CCNI, IRF2, SUPT3H, GTSE1, CCNB2, PKM, TFDP2, ANXA2, FKBP8, MS4A1, ZNF367, DUSP2, MPP1, PSMA2, CD9, RAP2B, RAD23A, STAG1, LDAF1, PKMYT1, RFC4, DTX1, NDUFB11, H2BC9, PTEN, WDR62, PDE4D, ACADM, SUSD3, RPS27L, FLI1, RDX, MDM4, SRPK2, KRT10, KMT5B, BANF1, SF3B3, SQLE, SPOCK2, SPTBN1, ATP6V0D1, TRABD, CXCR4, TANK, TK1, ABCG1, ZNF331, NRM, MIEN1, RPL37, HDAC1, NEIL1, MT-ND2, GATAD1, MYL6B, ABCB4, UVRAG, MCM6, CEP55, NT5DC2, ZMYM5, RBCK1, EBP, NUP62, IL7R, BMP2, NR3C1, STIM2, GNB4, RCCD1, CBFB, PXMP2, C9orf72, AFF1, GINS2, NUP93, RNF13, TNFAIP8, BRD7, COMMD3, TSC22D1, MACROH2A1, CFDP1, AP1AR, PSME4, FANCI, MAP3K2, ATP5MC3, ETS1, RHOG, WAC, OXA1L, FCRLA, ST8SIA4, TTF2, NMI, UFSP2, ISCA1, HLA-DMA, MIA2, TIPARP, NRROS, FDPS, NUP155, NASP, PLCB1, HNRNPU, MDK, ARL6IP6, POU2F2, PSME2, AFTPH, COX8A, NEU1, IVNS1ABP, ZNF827, FCGR2B, EHD4, BAZ2A, HNRNPA0, PFDN5, CYBA, S1PR4, FXYD5, DBI, PSMG2, TNFRSF21, DNMT1, PPP1R18, GABARAPL2, NDUFAF6, GSN, MPZL1, KLHL9, IL3RA, SMARCA4, TBC1D1, SNRPD2, DEK, ZBTB44, EIF3E, PBK, KANSL1L, RAB27A, USP8, UBE2V2, RUBCN, CCDC34, TCF12, LMNA, SORL1, CMTM3, DCTPP1, SSR4, CDCA4, INTS3, PTP4A2, BCL2L12, BASP1, ATP1B3, CEP68, PRDX2, CCN2, GRK3, SRSF5, MKNK2, VGLL4, NUCLEOLIN, SP110, MAP4K3, BCL6, ARHGEF6, SHCBP1, E2F8, TPI1, RFNG, RASGRP1, BID, CUL1, ITPR2, E2F1, HMGN3, CAP1, KNL1, PRCD, YEATS4, MAZ, RAB30, TLR10, CALM3, SMAD5, C12orf75, MYO5C, NAMPT, NSMCE1, CIB1, ARHGAP27, HNRNPR, SUPT16H, NCAPG2, CENPW, CASP2, TMEM97, RAP1B, LRPPRC, COX17, DICER1, SYNJ2BP, RBMS1, CAPN3, TLE5, TBCA, GGCT, ERH, SLC75A1, LAMTOR2, CCDC90B, SNX9, GORASP1, MKI67, SIDT1, MME, CCL4L2, PCLAF, PDHB, RNGTT, PIF1, LGALS3BP, SYNE3, PCNA, HLA-DRA, NDUFS8, CENPN, FTL, DTNBP1, ARID5B, ISG20, NIBAN3, CORO1A, SKP2, NFKB1, KLF13, GALNT2, ELF1, CARD8, PTPRC, ADARB1, UBE2H, ADORA2A, NDUFA7, CYP46A1, RPP21, ATP8B2, TMC6, DCAF12, CALR, NR4A3, NUDT21, CHCHD2, SMARCB1, TXNL1, NSMCE3, CDK5RAP2, ZNF101, KLF3, IRF4, SCHIP1, CCDC186, PXDN, KIF14, NSD2, SMIM24, CEP295, CCNG2, NUCKS1, RASSF1, CCT5, MT-ND5, RAB22A, POLD3, SYVN1, AMPD2, RHEB, CLCN7, MTHFD2, P2RY10, SH2D4B, CREBRF, NKTR, RASGEF1B, KDM6B, PHF19, ORC1, CDC6, USP49, MBNL3, PSMC3IP, GNG11, RPL27A, MRPS10, PTPRE, CLSPN, SSBP1, SLC44A1, ADAM10, LMBRD1, TMEM38B, DUT, ENY2, ILF2, CSGALNACT1, DHX15, POLE, CSNK1E, RAG1, TRAPPC10, UNG, CBX5, GADD45A, HLA-DQA1, SMC4, GNAI1, CBX3, WSB1, CDK2AP2, CKS2, CCT7, C11orf24, TRIM58, MIB1, GLO1, SMC6, GRK6, ZFP36L2, PTPN1, PPP1R14B, VAMP2, TAP2, FBRSL1, TACC3, MCL1, DDX46, HDGF, NDC80, PNKD, H1-10, BTG1, CD48, PLK3, XRCC6, GBP4, ZNF296, MTMR6, KDSR, ARPP21, KLHDC2, DYRK3, PIMREG, COX5A, UXS1, ILF3, UFD1, CHMP4A, SLC20A1, CD38, CYRIB, RGS1, TMEM263, CNOT9, ZFP36L1, MRPS26, IL4R, FAM241A, TMEM131L, CD55, PPP2R5A, ETHE1, IKZF1, JPT2, IGBP1, EHBP1L1, UNKL, RYBP, ACTN1, LAIR1, RC3H2, H2AC11, C12orf57, IRF1, CLEC14A, JARID2
Column: 41467_2024_45341_MOESM9_ESM.xlsx-B_cells-gene

Paper: PMC10876649 (part 3 of 3)
